Source: Rummagene, which extracts columns of genes from supplementary tables. Genes are given as human symbols even where the study used another organism, and not in the table's order.

Genes (13): KIR2DL1 KIR2DL2 KIR2DL3 KIR2DL4 KIR2DS1 KIR2DS2 KIR2DS3 KIR2DS4 KIR2DS5 KIR3DL1 KIR3DL2 KIR3DL3 KIR3DS1
Column: v1.xml-Table_3-Unnamed_0

Paper: PMC10101917
